Paper: PMC7739867
Source: Rummagene, which extracts columns of genes from supplementary tables. Genes are given as human symbols even where the study used another organism, and not in the table's order.

Column: Supplementary_Data1.xlsx-Sheet1-Table_SI_Reverse_transcription_quantitative_PCR_primer_sets
Caption: Scientific, Inc. according to the manufacturer's protocol. The primers of used are provided in **Table SI**  Reverse transcription quantitative PCR primer sets
Genes (7): ARG1 CCL2 CD80 CXCR4 GREM1 HLA-DRA IL10
